Paper: PMC4646468
Gene lists read by software from the paper's tables and supplementary files (Rummagene). Names were converted to human gene symbols, whatever the organism studied; row order is not kept.

Column: pone.0143260.s013.xlsx-S7A_Table-Unnamed_1
Caption: 2295 target genes were predicted from the 10 up-regulated and 10 downregulated miRNAs, respectively (**S7A and S7B Table**)  Predicting target genes of differentially expressed cardiac tissue miRNAs.(XLSX)  Click here for additional data file
Genes (2313): IFIT2 ZFP30 RAB4A PIPOX SCYL2 MAPK14 RABGAP1 ARHGAP36 PRDX5 OLFML2B SLC38A5 LAMB3 WLS PWP2 ATP6V1C1 STT3B ABL1 SLC67A2 MYO1C LIMK1 SPTLC2 TLN2 SCD5 CD34 N4BP2L1 MYO9B DLG4 CDK11B PRCC CCT3 IL10RA TTC28 PTPN4 NAA15 CPOX MTHFD1L NRDC INSIG1 KLHL6 HSF4 MAP4K2 GABRB3 PCBD1 MED18 PADI1 ITGA5 RBM8A CSMD3 DUSP2 WDR83 ARMC7 SHROOM2 ALG12 NR2F2 PIGR TMC7 HSPB6 RAB3D SMARCA2 DDX3Y STK24 MARVELD3 ANKS4B LEPROT PICALM CWC22 TTC7A USP13 TPP1 SEMA3A POLD4 ZMAT2 SYNPR UST KDM2A PLXND1 RBM4B TSPAN13 AMMECR1 TAGAP AZIN1 SMC1B ZFP3 EP300 SPTLC3 QSER1 ACSL6 CACNB2 ATRN SBK1 ETV6 MEF2A MTFR1 PJA2 IL4R EIF4E RAB11FIP3 PJA1 PRCP SETD2 TMEM9 MGLL CENPQ PAX6 CWF19L2 PDZD2 SFXN2 SELENOP PHYKPL SPSB2 TSC2 TMED4 CD248 RFFL DAB1 PINX1 MPHOSPH9 LLPH DGUOK CCDC88B EXOSC7 FAM219B LRRFIP2 MSH3 TAT MPND ADGRG5 LPCAT3 KCTD11 CBR1 PLEKHM1 NUP210 PPP1R13B RPS6KA4 LRATD1 SMS PPP3CC RAB5B PTX3 GRIA4 TUT7 STARD4 NAA20 SARDH PIGA ACOT6 BCL2L12 ZNF512 ACTN1 DDX54 TNFSF18 RPS10 WDR4 NUDT13 RASD1 SUSD6 POLR2G CNKSR3 CASD1 VAV3 SCN2A FAM151B TUBB1 KCNQ5 MARCHF5 SPRTN NDC1 CSE1L NDUFA10 ANKRD17 MFSD12 PF4 POLB CYB561 RPS15 CIT LHX1 IL22RA2 NSF UBE2K FCHO1 CAPRIN1 TRAF2 ATM ORC3 POLR3E RRM2 NTMT1 PDE7B HELLS TMOD3 PTK2B TNKS2 COPG2 GRIK4 KIDINS220 TMEM14C PPP1R12C RBCK1 LRP6 CSTF2 SNAP25 CXCL5 RIGI HIRIP3 RPL7 EFCC1 MEF2D EBNA1BP2 ARL6IP6 BTG3 RNF44 DIS3L2 CRIM1 SLCO2B1 EMC10 GRM8 IL20RB TAC4 PPM1D DTNA XPO7 UBE2D2 P3H3 WDR41 CDK2AP2 SNX11 SCN4B NAA40 UNC119B MCM3 ABI3BP UGT1A6 SUDS3 ATP2B3 ARVCF GGH WHAMM SASH3 DNAJA4 DNMT3L DOK7 MBOAT7 TMEM220 HOXA13 CENPI MLC1 NOCT INSR CD44 MAP2K6 OLFM1 PSEN2 MITD1 PLA2G2F PPARD NUDC NFYA TBC1D14 GALNT6 ANKRD13C OSGIN2 HNRNPH3 HOMER1 EFR3A ADSS2 MAVS TMEM86A FITM2 ADAM22 PPP2R5E TTI2 KIF1C XPC SIGLEC5 BORCS8 RPL32 BCHE SDHD LRRC8B PIKFYVE NPPC INTS6L UBASH3B DUSP5 ZNF250 DNAAF19 HEYL ANKRD27 JMJD1C TRIM15 MTMR9 SNTB1 ANXA2 GAB1 INTS1 NUP133 PPP1R16B DYSF OLR1 ELOVL3 FER RPS16 AIMP2 GLRA2 PDE8B HSPA4 GMNC PRPF39 ADGRG2 ABCC4 C8orf34 MYNN GTSF1 RAPGEF2 TLE4 KL HIPK3 SDC2 GPR82 MTF2 OSER1 CDK6 NFATC1 STARD13 HAVCR2 RNF216 VDR ZFYVE26 ABCD4 CENPU NALF2 STC2 MEIS2 USP10 ZNF511 PIMREG PTK7 ITPR3 MYL12B RAN TMEM201 EPN3 NEU3 SLAMF7 STAG2 BST1 TTC17 STX17 SLC32A1 PIAS3 MTMR3 SEZ6L PRKDC PRRG1 SUPT4H1 RFX5 RGS17 PARD6G GCNT4 ACER2 NAA35 CYRIB AFF3 TSPAN9 LYSMD1 UNC13A FRAS1 SRP68 ASIC1 CLN8 B3GNT3 ASXL1 MAT1A PLK3 MOSPD1 FKTN COL4A2 GPR83 PRMT9 CCDC112 PPP3CB MFSD8 WIPI2 PTPRJ ARID4B FGF10 DRC4 SLIT1 DFFA STAU1 CD2BP2 SCRN3 IST1 CD99L2 CPNE4 FNTA DDX39A ADGRB3 PXDN PSMD8 ARHGAP28 FDX2 SPTB MAP4K4 COL9A2 ATF5 AP3D1 UBOX5 PPCS SMAP2 SPRED2 LAMP3 HIVEP2 MRPL21 ELMO2 ISG20L2 FRMPD4 NFRKB SDCBP2 CSRP1 ACVR1B SLC16A5 LAPTM4A GSDME PTPRZ1 CPPED1 ITFG2 DNAJB1 LRFN3 CEBPD POLR2M SUSD1 PTPDC1 TMED2 ARID5B NR3C2 PLD2 ODAD1 COPS7B ADAT2 KIAA0319 CHFR PRKAG2 UTP6 GNA12 CCKAR ZDHHC20 HNRNPUL1 AP1S1 SNRPD1 HOOK3 DYRK1A FOXP3 SV2A PIP4P1 DROSHA LOXL4 SATB1 CNTROB SLCO1B3 FADD MAP2 PITPNC1 DCUN1D3 RAPGEF5 SLC41A1 TRMT9B KCND2 MCOLN3 GABBR1 DOK4 EBF3 ZCCHC7 TBCK FNIP1 TNK2 TEAD3 SIGMAR1 ABCA4 CCDC8 WFIKKN2 MEFV F2RL1 ZNF800 UNC45A HADHB DYNC1I2 PPP1R14D METAP2 ARAP2 HEG1 CMPK2 KIF5C CORO1C TMF1 CYBB STK36 USP44 SLC1A1 ENAH SRI TYW5 TANK STRIP2 GALNT10 IL21R GM2A BMPR2 PRELID3B NCOR1 SAP30BP RINT1 KMT5B FXYD3 ZFTRAF1 LDLRAP1 SNX5 TIAM1 RPL7L1 PLAAT3 KLF9 ST3GAL4 CRTAM SLC7A8 C8orf58 THUMPD1 ZDHHC22 MEGF8 RASAL1 DARS1 PRKAB1 PAFAH2 EPM2A RAB11A CTTNBP2NL UBXN7 NAA25 TMEM59L MPG CNTF RAB9B TAX1BP3 TSTD2 CD8A SLC9A1 TAX1BP1 SYNJ2BP MKRN2 RPL14 SYT3 ZBTB11 FBXW8 LUZP2 CTSZ LIG3 APBA1 IGDCC4 FBXW9 AFDN TARP DGKA ANAPC7 GDF9 TC2N MAT2A PRRC2B SNX12 MAPK10 RALGAPA1 MECP2 DPP8 ENTPD1 SCUBE1 DDOST GATD1 PI4K2A SERPINE1 LRTM2 FOXF2 DMXL2 SERPINB9 PACSIN1 HOXB9 FYRD1 THRB TBC1D24 RNASEH1 IQSEC2 SCAMP2 CDC42BPB LMO7 NTM NECTIN3 USP24 EIF4A2 SMARCA1 ARHGAP9 PPP1CB DRP2 P4HA3 GABRA1 CKS1B HDAC9 CEP55 VPS33A NXT2 RCSD1 BAZ1A FERMT1 DPY30 ACSBG1 GPR26 HINT3 NUMBL TRAPPC12 RAB11B DMP1 LGI3 ATP9A MGAT5B ACTR3B DELE1 GTF3A PTBP2 H2BC15 TFAP2A UNC5CL TMEM109 FAM133B SLC25A23 UPK3B TET1 LCLAT1 FAM204A TSPAN17 DCAF17 PCTP TM2D2 TCEANC2 SLC3A2 FGF1 POLR3H BUB3 KLF10 CHCHD5 USP14 MYO1E NAV2 CPEB2 YLPM1 SRP9 SPPL3 ZNF48 CLEC17A KAT2A SLC9B2 CORO2A POLA1 POLR3G CTCFL MPHOSPH8 RPS6KA5 PKN2 URI1 BLTP3B TRABD RAB27A EIF4G1 STAC2 CDV3 BMS1 SLC25A2 SRGAP2 UGGT1 SNRPG ORMDL3 CRTAP CUL4B CLDN11 MAPK8IP1 IMPA2 EIF4H TENT4A ABCA3 MUC1 B4GALT1 SLC22A12 CYB5R4 MYO5B GPATCH2 UBE2Z MECR BRF2 XPO1 MMP15 FYTTD1 MAP1S DBN1 ITPK1 ABHD17C CYP39A1 ITGAE EEF1E1 LCOR CSRP2 ALKBH4 SRXN1 TMEM214 HOXB6 TENT4B PGLYRP4 TP73 PRDX6 AQP5 BICRAL MAU2 CD300LG MIA3 ZNF322 ZNF75D CCNF HP TFEC FSTL5 KCNK5 SUPT7L GABRA2 ZNF396 F2R ANK1 PMM2 DLG2 RPS6KA2 SMAP1 THYN1 CX3CR1 IL2RG SH3GLB2 FAIM2 BCOR DCUN1D4 HMGXB4 TYK2 PDRG1 TPCN1 PRKAA1 ZFYVE27 KCNK1 MASP2 ARID3A ZNF677 LAMTOR3 ELK3 GREB1 FAM120C NTRK1 RAPGEF6 KLHL32 PSMD9 SORD CUX1 CRYAB MRPL19 GGT7 SETD6 ANGPT4 MXRA5 P2RY11 LPCAT2 MARCHF8 ICE1 RASGRP3 RLIM FAM120A GK NT5DC2 MYB ZFAND2A TNNI1 ANTXRL HAPLN1 ANKS3 AFF2 CLP1 PKN1 LRAT TSTD3P LZTS3 GABARAPL1 PET100 GRAMD2A UGT2B17 ARF4 TTPAL GABRB1 MIGA2 DOCK2 DR1 PRKRA PRKN STAB1 CLVS2 CCAR2 ZNF410 KLHL42 HEATR5B PSMD6 KLK4 SIRT6 CDKN2C NAV3 QTMAN LIN52 FBLN7 ANGPTL4 IFT172 HIPK1 EYA3 VSTM2A TOMM40L TRIM39 WDR37 PLLP BIVM TSHZ2 KIAA1549L SLPI TGFB1 CCDC90B E2F7 ATL3 AMBRA1 DPP10 AP3M1 NFATC2 IL17D SPC25 PLCG1 ZDHHC14 DEUP1 ANXA13 SLC34A2 ELP1 EFNB3 MPZL1 CILP2 NMNAT1 TRAK2 PIP4K2A SLC8A3 PIK3R3 WDR59 FAM131B HERC1 ATP6V1D CNTFR SLC5A1 DOK1 TERF2IP LY6H F13A1 NUS1 MANBA PCDH12 RIPPLY1 ICE2 DSN1 MIIP SMAD2 ELMOD3 RAP1GAP2 SENP6 APPBP2 APAF1 CABLES2 EHBP1 MAPRE1 CARF CCL22 HIF3A PRPF40A A4GNT RALGAPB ANKRD22 ASB5 GRB10 PTGES3 BHLHE41 PKM KIF11 BTRC TMEM252 VPS37B TBP BCL3 AREL1 RYBP ZC3H4 ALOX12 ACAD10 RP2 WBP1L CD4 VPS13B AFF1 SAAL1 PYROXD1 EGR1 NAGS AKAP11 ORAI2 CANX B3GLCT KDELR1 MXI1 FOXN2 TMEM150C KDM6A SLC14A1 SLC40A1 SPIDR GPRC5B SNAP29 MGAT4B MBOAT2 ZC3H7A CYTH4 MCM3AP CDK10 CXADR SAMD4A DEAF1 ITGA1 UQCRFS1 KYNU FBXO30 RIOK1 SLC22A3 CEP350 MKS1 CIRSR CD40 CCP110 WWP2 CSGALNACT2 KCTD10 VEZF1 TMEM223 CCDC66 PIM2 DIS3 PPCDC KCNAB1 HSD3B7 TRIM10 INPP4A AMHR2 NR2C1 BCL2L15 DLG3 WAPL IL17RD GMPR2 ARMCX6 SIAH2 TSLIG3A F8 FAM171B NSD3 GET1 PNPLA2 TCTN1 EPB41L4A LTBP3 ALG13 NR2C2 PHAX SRM PPP1R3B KLHDC8B THBS2 MLST8 HNMT AKAP4 CYB5D2 ATP6V0A1 MRS2 SAMD4B SIRPB1 POLR2K ACTL6A PARP11 RAB3A CHRDL1 SRSF7 PIP5K1A TCF23 PPTC7 MRC2 POLR3D ZDHHC2 KLHL22 ERGIC2 IRAK1BP1 RANBP9 FDFT1 ZNF143 PCYOX1 MDN1 NR2E1 OXCT1 FAM199X RNF7 MRPS27 GAD1 YPEL3 CEP120 SNRPF FOXA2 ZMAT5 BAHD1 PRKAR1B RPRD1A RHOBTB1 CAPN15 LHFPL4 PROM2 EPS8L2 TMEM41A IMP3 AIMP1 TBC1D2B DCX FAXC CHST3 ZYG11B HS2ST1 SLC4A10 NOSIP ITPR2 CCL21 FASN CD109 SMO ICMT SLC7A2 IMP4 CHAC2 PSMA1 ITPKA PARP8 CCNE2 MAPKBP1 ARHGAP11B APOOL CDK9 STIM1 PHF1 TRIM9 XRN1 PPP1R3G CCR2 STXBP3 LARP7 ABCB8 ARHGEF16 IGFBP1 EEF2K SLC37A1 CDKN1A HPS4 SELENOT CBLL1 HERC2 CGAS IDE KIAA1191 SLITRK4 TMEM63A AMT PCNX4 AP5S1 HDAC6 TNRC6A BUB1B EDEM1 SLC66A2 CEP78 COPB1 NSUN2 CDYL CNTNAP2 NUBP1 PDSS1 DTX2 GCA TRIM2 IPO11 CAMK1 FLOT1 LTO1 MID1IP1 PLK4 FAM193B TMEM26 RGS5 FBXO5 ERH ISCA1 MOCS2 FEZ2 PRPF18 TIMCC MTMR4 RAPGEF4 AMACR STARD8 ACAP2 CFP GPALPP1 FBXL4 BRD2 HSF5 TMEM151B C22orf23 UNC93A SLC27A4 S100A2 ADHFE1 SEMA4F AMMECR1L ATP2A3 CTSO PDZD4 ABCB10 IL16 NDUFA1 GIPC2 IL15RA SLC49A3 CAMSAP1 STK35 TADA3 ATL2 CDK16 MIGA1 NEDD4L SEPTIN6 POLR3C MRPL53 VNN2 STIM2 GABPB1 ERG DNAAF10 PTGFRN PCDH17 LRRC75A STK4 NHERF1 B4GALT7 HECTD2 LONRF2 F3 SLC16A12 CSNK1G3 SAMD13 DDX3X HCRT DESI1 ZNHIT6 TMEM53 FHAD1 IL7R IGF1R PI4K2B WNT2B BCL2L13 POLR1C TMEM41B PTPRE USP15 RORA LIN37 CCL19 RAD9A DMRT2 SH3BP2 STAMBP BASP1 DNAJC10 PTPN9 LRRCC1 SLC9A9 MYO1B MIEN1 NRBF2 WNT11 OTUB1 ABCA1 USP46 LVRN GSS KCNK2 ATP5PB MYEF2 ZNF583 FGF12 UBQLN1 RAF1 EPS15 DCP1A ETF1 NUP62CL RIPK4 LEPR USP3 RCBTB1 TFE3 FBXO4 CNTNAP1 MPP2 CAP2 DPF2 BEND6 AHCTF1 CREB3 INPPL1 PNO1 NPM1 CDH18 RPP30 UNC5B PLAC9 IPO5 CRB3 LMBRD1 SGK3 SPCS2 AQP11 KCNE5 RTF2 SYT1 BCL10 NPEPL1 HECA KDR FHL3 TGM2 LPIN1 METTL2A APOH AGRN SLC15A4 CDR2L CLCF1 TSPAN33 CXCL8 ADAMTS1 HNF1A NAB1 CHI3L1 NOX1 SPOPL PLCD1 DUSP10 NT5DC1 HSPA9 HIC2 RNF19A SNX21 FUT4 TCN2 GIT2 TIMM9 IMPDH1 CEP290 ATP11C PCIF1 HCFC1 KDM2B PDK2 NIF3L1 PRDX3 RRP1B USP40 ZXDC LONP2 FXN CCNO IL1R1 TMEM170A CERCAM RGS14 FZR1 FOXM1 RIPK2 MTMR14 TTC9 CPT2 SPG11 A2M ZNF569 ZCCHC10 LUC7L DECR1 MC2R DMXL1 POLA2 RBM48 MAP1B GDA ANKMY2 LCMT1 KAT7 AP1M1 RNMT ANO9 KRTCAP3 INA HEXA RNF38 ADARB2 SEC22B TMEM230 HDAC3 ARFGEF1 SLC22A24 THBD EXD2 TTC22 OARD1 GASK1B USP30 ICA1 PARD3B CYFIP2 OSBPL8 CTCF RNF167 DHRS4 SHQ1 SLC37A2 DPP4 ASB3 ATG4D SKP2 SARM1 SWI5 FAM43A RALA ARRDC4 IL6R SESN2 PSMA4 SIGLEC10 USP12 TOPBP1 LGALSL RERG E2F3 DPYSL4 DDX31 KCNH3 SLC19A3 LUZP1 NRP1 ATP6V0C KLHL30 ATP1B1 PRKD3 MED17 RAP1B YWHAG ADAMTS10 RFC5 MARCHF9 GJA1 ING2 KCP ATP6V1B1 ZNF711 VAPB ZNF398 SRSF2 ATP2B1 DPAGT1 TNIP2 ELSPBP1 GREB1L ATXN3 MYH14 NOLC1 POFUT1 PTBP1 GALNT2 ATP1B4 AASDHPPT GRIK5 CLIC2 UPF2 TMEM192 RMND5B DRAXIN FZD4 OCIAD2 CYP24A1 FRG1 RHOF STK17A FIBP KDM3A UVRAG SYN1 COMMD8 CCND3 AKT3 INTS11 VHLL GOLGA7 BCDIN3D NKG7 ELL3 SERINC2 LRFN1 PGRMC1 MEX3D BCKDHA TRPM7 VPS13A CALU GTF3C1 OGT RGS12 FARSA MED26 CDCA7L TMEM92 MAK16 TACO1 DPT PDCD1LG2 STAT6 TMTC1 SYP SORBS1 PTCH1 CCM2L NLGN4X TSNAX KAT5 MRE11 TTC33 GAN TNFAIP1 KCNE3 RPAP2 GET3 BCL9L PPIP5K2 CDADC1 CAMKK2 AEN UBE2G2 UGDH CNIH1 MMP14 MSMO1 CCDC69 PELP1 SAA1 STOX2 FAM131A TOR1AIP2 METTL8 MPDU1 TAS1R3 TJP2 CHAF1B TRERF1 DNASE1 LAMP2 AGTRAP NAA50 CAB39 ACOX1 GOSR2 GRAMD2B GOLGA5 NPL NOVA2 IL6ST WNT2 B4GALT6 REST CERS2 SLTM SEC23IP TAF9B STK39 FGF13 CMYA5 TTF2 FUT8 UTRN SPRED3 SLC11A1 PATL1 RRP7A PRNP RNFT2 HINT1 FLNC COMMD10 KIF5B ENOX1 FCAR PTTG1IP TBCEL TRAFD1 REC8 NCAPG MESP1 INTS9 LYN DHX40 UBE2J1 PDE4B NCAM1 VCPIP1 NUP214 SEMA3C FBXL5 BACE1 CLSTN3 SLC35A5 DOLPP1 DSTN NSDHL B4GALT5 PAIP1 NF1 SAV1 CACNA2D2 PDE2A UFL1 CBFA2T2 BTBD7 MYSM1 SECISBP2L USP20 CD6 DBP ECHDC3 EXOC5 KSR1 BTNL3 IQSEC1 COL27A1 PHLDB3 TMEM209 SEC63 APOBEC3H ITIH5 PITPNM2 IYD RASGEF1A MPPED2 NMT1 TMEM52B ZBTB12 VAT1 SLC38A6 NUDT15 SLC19A2 SLC36A1 PPIL4 RCAN1 PEX14 HAPLN3 CFAP97 ZUP1 GATA2 CAPZA2 CLASP2 MORC2 VPS35L TRIM29 MPPE1 PIGH BEST4 GRK5 MS4A1 FGL2 TMOD1 ZNF705A BOD1L1 GON7 PGGT1B ZC3HAV1L RASA1 CCPG1 CDX1 ZFAND5 SCG5 NT5E TRAF7 HOXB7 BICRA CYBRD1 RAB14 TAGLN SLC16A9 PLAUR DUSP28 HTT PAQR4 FOSL1 DVL3 NTNG2 IKZF5 PSMD12 ST8SIA4 PELI2 TDRD1 TGFBR1 DGKD ATP10D SLFN11 MAGOHB CD1E PLSCR3 FAM180A CMTM7 APCS ARHGAP44 NIPSNAP3B XRCC6 MINPP1 NFIL3 PCSK7 ZNF18 RAP1GDS1 ATRAID CDK13 CSN2 INVS GTF3C6 ADM2 EPS8 GCNT2 GPD1L ACD PIK3AP1 GRTP1 SLC25A27 CPNE3 AGBL5 CASP6 ALDOB UBA6 THUMPD3 ATG12 TRPC4AP CIB2 ITGB3 PPP6R2 ST6GALNAC3 PKIA KLHL7 SEMA4D SLC30A8 EPHX2 EFEMP2 HGH1 N4BP2 PLEKHA3 CALM2 BATF DOCK5 DESI2 GLTP NEMP1 CACNA1G MPEG1 MCTP1 PPAT MORF4L2 RAB3GAP1 BCL7B SPN HPS1 CSNK2A2 H3-3A AMOTL2 AP1G1 SERINC3 RAB32 TFAP2C STK32A MTPAP ASF1A HLCS RPS27L FAM53B SHTN1 CASP2 LRRC1 ANTKMT RAB39A PRDM15 ZNF692 CASP8AP2 ATP2B4 DHX58 SLX4 MEGF10 FAM177A1 PCGF6 DDC CBLN4 ITPKC ZNF644 CLASP1 STON1 EHD2 CLCN2 MTCL1 FOXI1 UTP25 SLC12A1 CDH11 KIFAP3 GPM6B PLEKHG5 NOP53 ABRAXAS2 TOMM20 ZNF366 FLYWCH1 LMTK2 ARHGAP35 KXD1 CXCR3 SMAD5 TEC HPS5 KBTBD2 ACADM SLC35D2 OSTM1 ORAI1 PPP1R11 VSIG1 ASPH TPD52 GALNTL5 HSP90AB1 FGF14 SUSD2 ATXN7L2 G2E3 RNF157 NDST3 ASAH1 CDC20 CTNS RAC2 L2HGDH CDC5L SLC25A40 AKT1S1 CGA IPO8 MRPL49 PTGIS KIF13A FA2H LSS TMBIM6 DCUN1D5 NCOA1 ATG13 PTPN1 C3orf52 CEP162 PCDHAC2 SRF VPS53 RNF138 WDR7 BRD4 ARHGEF9 FBXW2 LIX1 KCNAB2 TXK BNIP3L HHLA2 RPRD1B GPBP1L1 POLR2C SCMH1 MED9 CA5B MPI GAD2 DRD2 UBE4A PAQR5 SCFD2 BIRC6 PARP12 KIAA1143 CCNK TNPO2 IDH3A STS DGKZ FGG MYO9A FYB2 GPC1 SAC3D1 TREM1 ZSWIM6 SETD5 TNS2 EMC2 CD96 RFLNB EVI5L SBDS DSE COL18A1 NPR1 SLC35E1 LMAN2L UPRT CLPB ZNF10 SAMD8 COL5A3 AGXT THNSL2 PEX19 LIN9 SLC4A7 ZDHHC17 GUF1 CUX2 CADM4 OTUD7B PADI2 ARHGAP32 CSPP1 MARCHF2 EPHA2 GABRA4 RGMA RABEP2 IL5 ZNF287 TMEM160 ESPN RAB38 KCTD18 KIAA0753 ERN1 PEX11A EDIL3 NAB2 NMUR1 COLGALT2 NRN1 KRT74 PCBP4 UGCG CD38 ALG14 ADAMTS2 SH2D1A BORA MMACHC SNAP91 MRRF SGMS2 SEPSECS PLEKHD1 ASNS JAG1 PTGDR2 MBNL3 CD244 CDC42BPG MAL2 SEMA6A MROH1 TENT5B REEP4 THAP5 RFX1 SLC26A6 ADGRE2 CALCR MESD ABTB2 CAPZB GPATCH8 CSDE1 ESCO2 PDE7A LTN1 ZRANB2 RWDD2A KCTD7 UQCRQ LTBR ILF2 ANKRD28 TRPM8 GDI2 TMEM255B SSPN BET1 SH3TC1 SCD FAM149A PTPN11 ZNF84 SCAMP4 FAM3A CDH24 F11R MINDY2 IL21 ARHGAP5 KDM5A SPECC1L GLS ZFP36 UNC13B UBE2QL1 CD300LF CCN2 CRYZ SLC6A14 PDPR WIZ WHR1 TMEM161B SBSPON VPS45 ST3GAL1 MLLT3 CPD CYB5R3 EDC3 VCAN AK3 GALNT1 PNPLA8 COQ8A NDUFC2 CDAN1 EXOSC5 IPO7 NGLY1 NR1I2 NEFM GOLT1B PSMC5 ASPHD2 NUDT4 KCNN2 BRINP2 METTL9 LIPA RAB22A SMOX TRIP10 ZMYND12 RAI14 PLXNC1 SYT13 SFT2D1 RXFP1 ARHGEF12 PTCD3 CCSAP TLCD3A TDP2 CMTM6 ANXA11 TRAPPC6B HYOU1 RAB18 EGLN1 KLF7 B3GAT2 LZTR1 KBTBD8 CHST13 RNF8 WDR26 RNF2 CA3 KLRG2 CALR3 SETD1A MIER2 UBE2E1 ZDHHC9 NEO1 BICD1 PTPN13 SERTAD4 STEAP3 CCDC42 NEFL RCC1 CLSTN2 SLK MYD88 PLEK2 ROR1 PITPNM3 DDX6 ZBTB33 CYRIA SLC50A1 CTDSPL BNC2 ETV1 BTBD19 HIGD2A AMOT ARL6IP1 RUNX3 TMEM150A MFSD11 XPA LOXL3 LRRC66 HYCC1 TMEM255A RBBP9 SDHB CAPN6 AGO4 MBTD1 IKZF1 ACSL4 RAB9A DCTD DENND5B C6orf132 EPB41L2 RPTOR HDGFL2 BTG2 POLH ABT1 YAP1 MTHFD1 UCN3 RBPJ TTC39B PDHA1 LEPROTL1 TLDC2 PPFIBP2 NOTCH3 TSPOAP1 VPS50 WDR82 KRIT1 GNG2 HS3ST3A1 RAB23 TMX3 FAM114A1 PLCB2 GABRG2 HECTD4 ODF2 MED10 RSBN1 KAT6B SYT7 ZNF717 FHOD3 SLC23A2 DPY19L4 TMTC2 TIMM50 TTR CUTC SLC39A9 OSBP2 INSYN2A RASL11B C1QTNF6 DNM3 KDSR SYTL2 ASRGL1 OSGEP RFXAP PTPRH ASTN2 PLA2G12A ZNF746 MRPS22 CYP7B1 PSEN1 HIPK2 SMG9 DHX8 ZNF397 AZI2 TOR1A APMAP ZFP28 PLCH2 FERMT2 RBM38 PLCE1 KLHL5 ADGRG3 TTL RGP1 AKAP7 STX1A TSC22D2 PKD1 LIN7C ASPA GATB GFOD2 APOA1 RANBP10 ELF4 ABLIM1 ZFYVE9 TNFRSF8 FAM91A1 CCNT1 MAD2L1 SAR1A LENG8 TBPL1 ELF1 SYMPK PPP5C SFMBT2 TRIM33 EPAS1 ZNF672 NOX4 KCNG1 DUSP26 TCEAL2 FAS SMC1A MRPS28 TUBAL3 ZFX PIK3R2 GABRP PHRF1 TTC31 TLK1 WWC2 TREML2 FMO5 LTAP1 SLAMF1 CBLB VEGFC PHF2 TXN2 THOC2 ARF1 PPP4R3B ZBBX ATP5PF PRKG2 RAPGEFL1 VASH1 NSUN3 ZNF507 VEGFD PAF1 SCARA5 VAMP3 LRRK1 ZNF318 RNF41 RND3 NRXN1 FRZB EN2 MCPH1 COA3 LRRC8A DYRK1B CARNS1 FOXP4 RECK PRF1 PYY USP25 TXNDC11 IPPK JADE2 HMGN4 TBL1Y ARMC1 XKR8 NCK1 TMEM185A EGLN3 STX4 DMTF1 HM13 UBFD1 SPPL2B OTUD6B FGF18 FOXP1 PRKCE ATP13A1 CEP170 HTRA4 PDLIM5 NCOA4 DQX1 IL17RC PACSIN2 ESRRA SNX16 PDE4DIP ZNF236 CXXC5 SCN2B DSC2 FBXO42 TRAT1 LRRC49 PPP1R15B FYB1 MED14 FBH1 CLMP FRYL SLCO1A2 UBE4B TAL1 GPATCH11 ARHGAP25 FBXO21 ADPRH TNFAIP6 AKT2 KCNIP3 IGF1 KCTD3 BMPR1B ETNK2 CEP41 CAPZA1 DLGAP1 NELFA GNAZ B2M SLC38A10 MRPL28 SYPL1 CRAMP1 TAMALIN WDR19 SGCA MFSD6 KANSL1 RAB11FIP5 PINK1 ADORA1 AKNA CNOT8 DOCK11 RBM41 CYGB BLZF1 SMAD9 ARFGEF2 KCNK6 ENDOG KMO PLXNB3 INPP5D TRAPPC8 SS18L2 HNRNPA1 TTC21B EGFL7 CSGALNACT1 NR4A1 ENOX2 PDE9A PRTFDC1 FAM13A

Column: pone.0143260.s013.xlsx-S7B_Table-Unnamed_1
Genes (2209): GJA1 NDUFB8 ARHGAP25 CASK PTCH1 B4GALT6 MPG TMEM63A MRPS18B CACNA2D2 MTX1 POLR2B VPS41 PSMD8 MARCHF1 NUP160 UQCC2 DPH5 HMGCLL1 SELENOT MAP2K2 RMI2 PKN3 RFC4 ADAMTS4 SUSD2 TRIM25 DPPA5 MCUR1 MRPL32 CCDC149 SMARCA4 CBX1 PHKA2 ZFC3H1 PLAU SNRPF SNAPC5 ACTR3B RPP40 RIOK2 SLC15A1 SLC37A2 SHTN1 GATB SLC29A4 KLHDC10 SEC23IP BDNF MDH2 CD2AP CBLB NFATC2IP DNTTIP2 FER ATP1B4 GGT1 GNAS TMEM278 EXD2 TGFBR1 MCPH1 BFAR MED31 TAT NHERF2 WNK1 ZEB1 BAZ2A CPNE5 SORBS3 PDE8A PER2 ALMS1 HACD3 EFHD1 GREB1 MRPL4 SYT1 ADAMTS15 SCFD2 NUP153 NDUFV3 SCARB2 HNF4A DSCC1 LAMC2 MYO9B CCNF STK4 DCTN2 ATG7 XKR8 ZC3H4 NNT LMNB2 ACSS2 BICDL1 PEX2 NLK USP18 ZNF792 SLC38A3 F8 KCNE3 CDC42BPB F2R SPPL2B ITGB3 FOXP4 GNA12 NUP50 FAM185A SCARB1 NNAT RELA MRPL36 EDEM1 UBE2G2 SLC23A2 INTS11 P2RX1 ABTB3 DPY19L3 VDAC1 MAPKAP1 MYEF2 MFSD8 RUSC2 AKAP7 HAX1 GRWD1 RPS4X NMNAT1 SLC16A9 WNT5A ZDHHC14 MPEG1 AEBP1 ISY1 LIPG CAP1 SLCO3A1 PGRMC2 GUF1 PSORS1C2 TMEM218 IGDCC4 GNAI1 MEF2D SRSF4 DDX39A TIMM9 BCAT2 AQP2 CDK5RAP1 PTGER4 TSHZ2 AGTRAP AKT3 ATP6V1A ASB3 CD99L2 TNFSF15 RFX7 SPTAN1 IPCEF1 IPO7 EML5 MAFF MIGA2 BRF2 GPKOW CTSW SLC10A7 PDLIM3 PPP2R5D PACC1 CALM2 MAP2K6 AKR1B1 BMPR2 LSS FAM110A FSTL4 HCRTR1 CEP70 LEPROT HTT MPPED2 MBOAT2 MAPKBP1 TAF9B RETREG2 RPL19 EIF2B1 SLC2A1 TEAD4 CCDC170 SLC4A1 DLL4 ASRGL1 STK35 BCKDHA PDE9A CLDN11 STAMBP LZTR1 PPP1R3B GCSAM MED15 TGM2 RABGAP1 CDR2L ST18 PHKB ZBTB20 ZNF398 RYBP CD200R1 CLN6 PHF6 LAD1 IFT20 PSMD13 IFT172 SEC24C TERF2 TMEM255B ERBB2 NEU3 MTMR11 RWDD2B NPR1 RGP1 KY MIPEP TPCN1 SELE MAPK10 POMGNT1 AFF3 THBD MAPK6 DRAM1 TP53INP1 ILK MX2 GPR6 DERL1 PLPPR4 BCL9L SDC3 RAMAC XPC RNF114 ARPC5L ADCY3 NR3C1 MIEF1 CACNG4 C6orf132 ITSN2 SH2D6 FOXM1 DHDDS NAA20 EPAS1 RBPJ MAPK8IP1 CCL3L1 TBC1D2B FLYWCH2 GLI3 NFYA HECA KLHL24 DTX4 SLC60A1 SORBS1 C5AR1 EGFL6 SRP54 KDM5B CDC5L RND3 PKN2 FCHO2 HOXA3 PITPNB ZDHHC20 OLFM2 ATP6V0A1 NBR1 LIMS1 VAT1 RAPGEF1 KIF13B ANKRD1 NETO2 DNM3 CCNQ DAPP1 COXFA4L2 NT5C TPM4 TTC33 TBC1D9B ATP11C XKRX UBE2L6 UGCG LUZP2 CD9 ANKRD27 HELZ SREK1IP1 TTYH2 ZNF384 ZNF317 SEMA4F PRDX6 FAM76A TRIM2 ADGRE2 MRPS34 ARHGEF10L RABGAP1L B3GNT3 SCUBE1 H3-3A IL9R CTLA4 NREP TSC2 AKIRIN1 SIPA1L1 TMEM231 TMEM38A RAB8B ZNF830 SRP14 TMTC2 TRMU ILF3 MAPT FLVCR1 TOPBP1 TFE3 METTL9 ARID3A LONRF3 ZDHHC24 MYBL1 SLC35G1 BAZ1A RANBP10 NOTCH2 AMZ2 APBA1 SATB1 HOMER1 LRRC20 DECR1 DDX6 ZMYND8 B4GALT5 SLFN11 ISLR CCDC77 DBI HSPA4 RBM25 COL7A1 RAB3A ABHD1 ROCK2 APOBEC3H RPTOR TRA2B APPBP2 SATB2 IGF1R UQCRFS1 CNOT1 EFHC1 NAA10 CHM BAHD1 COQ10B SYT7 MIF4GD NUDT19 PAAF1 RECQL4 LIN7C METTL13 SERTAD3 SHISA5 LCLAT1 GZMA HECTD2 SFMBT2 MRC2 SHOC2 SLC6A6 HSD17B10 PLPP2 RP2 ERBB4 SPAG7 CYP46A1 FAM171B SUSD4 GPATCH2 MCMBP TNFSF10 HDAC9 ABL1 TP63 UTRN SFT2D1 SCAMP5 STARD5 SHCBP1 LYSMD1 OXCT1 PIK3R3 KHDC4 TAB1 KDM1B USP30 HSD3B7 G3BP2 DNAJC10 HECTD4 SUPT7L IQSEC1 KDM3A HSPB6 SCAMP3 BRPF3 G3BP1 LMAN2L GEM ORAI2 PIGS GXYLT2 MECP2 CPLX3 FDXACB1 GRAMD1A SLC25A26 QSER1 FAU MSRB2 GPR26 TRIM40 SLC22A2 SCYL2 CMIP CDC26 ADGRG5 PSMD6 GNG2 ARHGAP35 NCSTN SCN2B NOC4L SIPA1L3 MOSPD2 SLC25A25 C18orf21 ABHD4 GNB1L LRRC75A MCTP2 RPL32 SLC6A8 PTPRC CCL23 MAP3K8 GABRA5 SLC1A1 LZTS3 NALF2 PPP3CC EIF4A3 SELENOF FAM78A PEX10 NKIRAS2 NONO POLH PCSK1 THTPA FLNC PPY ALDH18A1 APAF1 ALDH1L2 ALG10 ICOS SLC7A3 KLHL22 HYAL3 SUMO2 MRM3 CELSR3 NAGS CBLN2 INSYN2A MAPK8 GPD1L CCDC22 ANKS3 VLDLR AP5S1 GH1 AMFR FAM149B1 RHOV CALB1 ECHDC3 XRRA1 IL10RA CADPS2 RANBP9 ACAD10 UPK1B EIF3D TMEM252 TXNDC11 BHLHE40 PRPS2 RAD23B SRPRA EIF1AX SCARA3 RBM5 TMEM18 ZBTB8A TADA1 MAGI1 HACD2 PON3 FAS WAC RAD9A MAP3K5 UBALD1 ANGPTL1 RPS19BP1 RIPK1 SYPL1 STX16 SNX16 VIPAS39 ITGB4 MLXIP RNASEH1 GRIA1 SIGMAR1 USP20 L1CAM PSMD12 TSEN2 TUBA1B IFT54 TRIM8 DUOX2 WNT11 ECE2 ATP5MG CLEC7A SLC46A1 NOTCH3 AREL1 IL21 TFB2M LRRC57 ZC3HAV1L CDC37L1 SECISBP2L MTMR14 TNFSF18 KIF5B PPIG NUBP1 NPY4R PRR14L GPR180 SLC20A2 DCUN1D1 MIGA1 FUNDC2 ELK1 SCYL1 CAMK2G MON2 ZC3H11A SRSF10 MCM9 CCN2 RPUSD3 CPD IKZF5 DNAJC22 ACOX3 ENOPH1 ITPR2 ANTXR1 GNA11 KIAA1191 IL6R ALDH4A1 DDX54 PRR5L LHFPL4 N4BP1 PACSIN2 GRHL2 HACE1 LARP4B IL1B GNB3 EIF5B SYT12 CTDNEP1 COL15A1 GCC2 POLM ITPK1 WIPI2 REEP5 ANKRD46 PNPLA6 RALB RHOJ FOXN2 NEO1 RAB11FIP1 BRD3 AZIN1 FBXW2 GOLGA7 HSPBP1 MMACHC ASF1B TPD52 SERPINA6 BANK1 SLC35H1 PTBP2 TMEM141 CYP1A2 RPL7L1 TMEM41B CEP162 FSHB BCL3 CAPN6 CPSF2 PLAC9 KLHL30 SLC22A1 FN3KRP FAM131B IFT52 LAMTOR1 ARF1 ARHGAP18 PTGS1 ZFYVE27 GSAP ARFGEF1 TUBAL3 ABHD13 IL4R APOH SENP1 MGMT PIP4P1 LRRC8B SDK1 ZBTB47 NDFIP1 CD300A LARS2 GALNT17 LRRK2 PKN1 CHRNB2 PRPF18 FEM1B CYP1A1 CRISP2 CCNK TLE2 ATRX FGF23 GPHRB TM7SF3 NADK2 BLTP3B GIGYF2 PUM2 HIGD1A OLFM4 KLF13 SMAD5 UNC119B BMS1 KCNIP4 UNKL CD276 SNU13 B4GALNT1 SRD5A3 BTBD3 TLR6 ZMIZ2 ATP6V1E1 ARHGEF33 RAP2C IARS1 GORASP1 ZDHHC17 COX6B1 CLCN6 BLCAP STIM1 TWF1 LTN1 TRADD CA1 CERS4 HINT1 RPUSD4 MYD88 GALNTL5 CXCL8 TMEM255A DDX3X MAP3K20 EIF4A2 MORF4L1 EFEMP2 VTI1B MAPRE1 PPP1R14C TECPR2 ARID4B LHPP BTBD7 ETV3 LYSMD2 KLHDC8A HMG20A IER3IP1 KLF9 SMC6 NPC1L1 PER1 RAB27A TMEM86A RPIA USP9Y KAT6B VAV2 PTPRS FGFR1OP2 PWP2 KCNK13 ADAR KRT1 CLPB YAE1 RASGRP2 ZC4H2 POLR1G KAT7 TCP11L1 LONRF1 CDK6 IFRD1 OTUB1 CUBN SIRT5 USP13 UBE2J1 KBTBD2 ZNF143 INPP5J PAFAH2 METTL2A ENDOG PWWP3B UNC5B THNSL2 BDH2 VPS37C CCL5 GLDN NLGN1 USP24 GLO1 KDM6A C10orf88 CCDC69 PRELID3B NOVA1 CERS2 FRYL MRPS22 PPP1R9B RAB32 TET1 LCT IRF6 PRKAB2 MYO1E ERN1 IL17RC PWWP2B ZNF717 CDYL USP36 IDH3A KDM2A CLCN2 MMRN2 SOCS2 PHF20 KIAA0930 FHAD1 ATP6V1D SLIT1 UBE2I DDX56 KIAA1958 DAPL1 RBBP6 KLHL5 ATG13 ODF2 STK24 NIPSNAP1 ZBTB17 AP5Z1 RBP5 ETV5 ERF HMGCS1 ABHD15 GET4 ASH1L SEPTIN4 KRTCAP3 CUL2 IPPK RFFL WDR47 ZBTB2 MEAF6 MORC2 MTFR1L ELOA RTKN SLC45A3 REEP1 FYB2 TMEM129 CAPN5 NEDD9 MAMDC4 CNN1 PIM1 SEMA3D ARAF SLC5A1 ASAP1 MCOLN2 ST3GAL1 COL4A2 RING1 KANSL2 ZNF268 ATL2 ACTN1 PIK3R1 MMP20 GTF3C6 DLG5 TBP HOXB6 MAPK1 RIMS4 SLC37A1 FN1 FNDC3B ATP23 ZDHHC5 MED19 ATP2A3 AP1S1 DDX42 CNIH3 FZD4 BCL2L13 TMBIM6 COMMD10 TSLIG3A KCNJ13 TMEM115 FZR1 ADM2 ZNF135 PHF8 PDRG1 PANX2 ACSM5 PTGES3 CAMK1D SGMS2 WWC2 C2orf68 RUNX2 XPO1 CLDN16 PPP2R5A ABCA3 DAGLA ASB6 PLSCR4 TCF7L1 DNAJB5 ANKRA2 RENBP APOD FAF1 NFATC2 EEF1G GARNL3 CCND3 CCDC14 MAP4K2 GALNT1 RLIM POFUT2 RPP25 ARHGAP31 CRKL MGA RASSF2 KLF6 SLC25A22 DDX55 ERCC3 UNC45A AFF1 EXOSC7 CRYZL1 CFB PATL1 CPSF7 PLCB1 HDAC4 CXCL11 SYDE1 SPSB4 TFEB GABBR1 ADGRA2 TDRD1 HOXD1 GTF2A1 RCSD1 SLC18A2 CHIC2 CAAP1 GET3 PIK3C2B ZNF641 CTNS MIDEAS NBPF6 PAFAH1B2 AKNA COPA GPA33 CSGALNACT1 NPTN KIF23 ELOC RAB11A TRIM26 PGR SLC8B1 PRKAB1 ENTREP1 SPINT1 TMOD1 MMS19 HAPSTR1 MINPP1 MRAP2 NCAPG LRCH2 METTL8 LAPTM4A PRSS12 EHD4 MRPL10 ERLIN1 F11R COMP MMADHC EEIG1 GABRG2 RHBDL3 SELENOW SPTB DYNLT3 CAMSAP3 TAL1 PLEK PHC2 RAB3B PRKN ARRDC3 DNTTIP1 GCA LIX1L ITGA8 GYS1 GIMAP1 SPPL3 THYN1 ITGAV CLTC SLU7 DPT ZXDC FOXO1 LCMT1 CSNK2A2 ESYT1 UBA7 NCOR2 KYNU CEBPZ CYFIP2 CCNG1 ZBTB10 RABGEF1 ZFYVE1 TCTN3 INVS TTC38 NR2F2 ACP4 BMPR1B GCC1 DDIT3 DOLPP1 HES6 TFB1M CD109 CTSS CXCL12 NSUN4 TENT5A LRP12 GGA3 MROH1 SRGAP2 GPR83 DPP4 ARID5B KCNJ5 DNMT3L HVCN1 PLD5 E2F1 FAM124A DUSP4 MAP3K2 EPHB4 ATP13A3 STING1 AMY2B ALDH8A1 THOC2 SLC66A2 SRP9 PCGF3 ZCCHC7 LYPD4 UPRT BNIP3L SNX24 EPS15 LPAR2 RAB27B OSMR RBM8A CALU CDC42SE1 NUP214 STK36 UROC1 HAVCR2 DHCR24 TMCO6 PSD3 NRK FLYWCH1 FXN GNAZ HS1BP3 TRANK1 TNFAIP3 ING2 XKR6 TCEA1 COLEC10 PTPN1 IL27RA RBM48 AGO4 MPP7 KPNA5 BLMH FA2H PLEKHG6 GAS2L1 WIZ CCP110 TDP2 WDR26 DCTD USB1 FGF10 GATA6 DOCK11 TCF7 EIF3G ARHGAP5 HPS1 MXRA8 CDC14B SCRN1 ARRDC4 ABCF2 FOXI1 TRIM9 LIN37 EPG5 HGH1 HPS5 ZSWIM5 MMP15 AGER HSD17B6 ZFX TMEM248 ANGPT4 RFLNB CCDC93 PLK2 SYT17 BCKDK KBTBD8 HOXA7 MARCHF6 VNN2 TNK2 CABP2 LYL1 JADE2 C2CD2L IRGQ QDPR CLCC1 CCDC80 SLC26A6 PPIL3 G2E3 FADS1 STIM2 PLCB2 SDR42E2 PCBP4 CCSAP HIC2 CRAMP1 PCLAF DHX38 MED17 MCAT SH3BP5 FYTTD1 MTM1 RREB1 LDOC1 RBM19 RAB23 MKS1 SBK1 MTR KSR1 KCTD10 NAT10 CTIF NIBAN2 NCBP2 KDSR CASP1 DUSP1 GEMIN2 HIP1 ATP5PF HLX LZTS1 RAD21 SDC1 GART DCX KRIT1 USP40 VCL PLA2G2D ART1 TRAF5 TMEM222 FKBP9 ZC3HAV1 VAV3 TONSL PPARA AREG RDH12 IRF5 MINDY3 WNT2B GCNT4 IRAK1BP1 BDKRB2 SLC35B3 TSR2 ZNF217 KIF24 PRMT8 SENP5 DBNL SGPL1 CD164 SH2D5 CYP4A11 TRMT9B ABCA1 SDAD1 ALKBH8 BMP6 PLCH2 ALOX5 UBIAD1 UNC93A SWAP70 TOGARAM1 NR3C2 AP1G1 FOXP1 CNRIP1 BBOX1 THUMPD3 GNPTG GADD45B CCDC40 KLHL42 TMEM9 GIT2 CNIH1 PHF10 DHX36 SLC25A27 VIPR1 DAZAP2 MALL MPP2 STRN PPP2CB ZFP14 C5orf63 CEP120 SRSF1 MCF2L LRIG1 SEC61B CEP55 IPO8 ELF3 DNAAF11 TMEM132B MRRF GABRA2 HEATR5B MVK CCR7 CGRRF1 ATP9B SYT2 ARHGDIB STOML3 TMX3 DPY19L4 GPAA1 MTMR3 STS RIC1 BMI1 SLC7A8 SPEN ABCB8 ST3GAL4 INA UBE2V1 LGI3 PTPRH BID RIMS2 STARD7 PPBP MET IL15 SNW1 CLVS2 SUSD1 ELAC1 EXTL3 OSTM1 FYB1 DFFA ESCO2 FHOD1 ALKBH3 OAZ2 SRP19 ABRACL TVP23B MERTK PDHA1 SEC22B CABLES1 NHERF1 FGF1 TIAL1 USP1 DLAT CDK10 RAPGEF6 ARAP3 SPG11 SLC35D2 ELF4 CNOT6 TTC1 RCC1L TACC2 NRP1 CEP250 PRPH DTWD1 ALKBH7 BRD4 TRIT1 CTDP1 XRN1 MUC20 B4GALT3 GON4L DDHD2 PIGT DNAJC2 ARMC5 NUCB1 OSTC WIPF2 SELL ITGA5 YIPF6 NFAT5 CUTC NOCT SH3PXD2B PPME1 AVIL GTF2E1 SYT15 RBM38 TLR4 ABTB2 NEMP1 MYOF TBC1D15 FYN BST1 ADORA1 BARX2 SLC68A1 ZC3H7A ITPKB CDCA7 EDN1 EPC1 UBE2A NAP1L1 CBFA2T3 IL12RB1 B3GAT2 CORO7 SLC22A15 ERI1 PDIA5 AP2S1 ATP2B4 RHBDF2 URGCP LCOR GLUD1 KGD4 UNG SMARCA1 TM2D2 MBNL1 C6orf120 MC2R MFNG ASS1 RABGGTB RIOK3 NOP16 RASGRP3 SLC35C1 BBX TAF15 RNF215 SUSD6 HSDL1 POLR3H PRSS36 AAGAB ITGA3 AK3 CILK1 AGGF1 BTG2 PTPN11 CYP27B1 TAF5L WDR12 GNB5 SYT3 PFKM EDNRA NASP HOOK3 VCAN DDC ATP5F1E RNF181 MINDY1 DDX19A ESAM KCNAB2 TRPV2 GCK WLS NT5DC2 LONP2 CKS2 MAP7D1 TRIM27 BICRA BTNL3 NDST2 XCR1 DYRK1A BACE1 PLXND1 DMRTB1 KLHL3 MGAT5B MMP11 DCAF8 BHLHE41 SYS1 MADD SYNC PTPRK BMP1 PPP1R11 NAA15 ARHGEF2 VSIG10 CTSF FADD KAZN SNX13 IL2RB LYSMD4 MTREX BMP7 DPP8 ABITRAM RNF38 LIFR BICC1 CCDC25 RAB3D ANK1 PTPRO PPP4R4 RPL13 GRID2 NOL12 UBXN8 CHAC1 GDA EIF4G3 PGAP3 CBLN3 ASPA GATAD2A SPIRE2 NSF TCAIM PRKD3 RAN GTSF1 SPRED3 LAMP2 CEMIP2 DRC4 NEDD4L E2F5 PGRMC1 LRRFIP1 CARS2 SSU72 EFEMP1 EFCC1 ITGA4 RHOBTB1 COMMD9 ARVCF ITGAE SEC61A1 VWA8 CDIPT OAS1 ACAP3 PEX26 WDR5 PCYOX1 ACSL5 PRKG1 TNFRSF8 ARID1B CD151 CAND1 NCOR1 TGM6 UBALD2 FAM32A TGFBRAP1 TDG GPR162 THAP5 VPS39 ENOX2 POLR1A ADCY5 FAM13A PPP2R5E DTX2 DRAM2 HS3ST3A1 ZNF609 EAF1 MAGI2 MCOLN1 TARP SGPP2 BNC2 SETDB1 TMEM201 SUB1 MFSD12 RUFY2 CCT2 EXOSC3 NUS1 SUPT4H1 MTTP SCD MPZL2 RBBP7 SLC6A19 FAM133A GSTZ1 NSUN2 SLC44A3 TBC1D24 DUSP28 SMAP1 NAPB ADAM19 RASSF5 SLC16A2 EDC3 PPRC1 SPTLC2 PLA2G2F STX17 COX7C B4GALT7 TMEM168 CRACDL FAM107A TMEM47 ZNF512 PTGFRN DCAF12 SHPK DENND1A CRP OSGEPL1 A4GNT APLF CLPX DCUN1D5 NCOA4 XAF1 TRAF4 TRIM31 CAND2 RHOBTB2 PKIA FTCD NRG3 KIRREL1 ALOX12 ZNF467 RPRD1A MAML1 NACA DDX24 STX4 SLC40A1 MMP25 XDH KCNJ9 KDM4B SGK3 FARP1 CCDC120 POGZ TRAF7 SART3 BICRAL NAV1 PAN3 KHNYN HMBOX1 NECAP2 WBP2 CXCL2 ELOVL5 AMOT UTP6 NUDC CLEC18A TFCP2L1 TBX18 CSPP1 PTPN2 SNX11 WNT7A SAMD8 ARL10 CYBB NFIA CEND1 FAM149A LRAT MARCHF8 MARCHF3 DLGAP1 PBX3 SLC35E1 MED21 PRKCE HINT3 BCAS3 TSPAN9 VDR SAAL1 VPS28 CLK1 TUBB4B HSF4 KLK15 THAP2 PARP12 PRR3 TINAG MRPL49 SLC38A4 TRIM39 SNRNP40 ZNF84 PRKACA SLC35A5 ICE2 VPS53 WDR91 PDE7A GPC1 ODAD1 PRIM2 MEGF8 KLHL6 TTI1 PTBP1 AGRN ARMCX2 ARHGEF3 TESC TMEM223 LIG3 TERF2IP PCSK6 SCCPDH LDB1 RPA2 ALDH1A2 FAM222A PPP1R12C GTF3A TMEM138 TNXB PIGH PIP4K2A WDR41 STAC3 PAOX DUSP15 MLX RASD1 AXIN1 DAO UGT2B17 SERINC5 RAPGEFL1 PDPR ERP44 RNF216 HOOK1 BCR TMEM214 GLRA2 ABHD11 SEPTIN6 EIF3A CHMP4C KCNQ3 IL17D PARP11 PRKCSH LIN52 CBX3 LRRFIP2 MAVS TBC1D14 HMOX2 SUPT16H SERPING1 RELB ADGRG2 SLX4 UBE2D2 JMJD1C PPM1M ABCD3 RNF7 TOP2A LDLRAD3 MX1 E2F3 PARN ZNF367 EXOC4 PLA2G4B SDHD TOMM34 CCNY SYNJ2BP RORA SETD5 PXYLP1 DOK4 USP44 IST1 DIS3L2 IKZF1 RBFA SLC71A1 CHST3 CLSTN2 RNF138 STMN1 SFXN5 SMIM29 CACNB1 GASK1B CTNNB1 PHYKPL BATF PCYT1A JADE3 CD38 PUM3 TYSND1 ABCC4 MTF2 HEYL MGLL CCDC86 SLC39A3 PEF1 MAD2L1BP SETD7 KIAA0319 IL7 APTX TM9SF4 UNC13B WRAP73 ELMO1 RPS19 FBLIM1 CASP9 STXBP3 ATF7IP LRRC8A TCN1 ITPKA UBE4A MKRN2 SEMA4D NRG1 CPT1A RINT1 SEMA3F SIRPB1 COQ9 PCYT1B CBX2 ACOXL CDC6 PTPN6 KPNA3 PELP1 CBFA2T2 ASGR1 SPECC1L SLC16A7 CHD1 FAM53B RIMS1 NOL3 ACD CNDP2 TSPAN7 ATG4D NHSL3 UBE3B CABLES2 GUCY1A2 RAB7A CDC42 APEX1 SLC5A12 CORO1C CALCOCO2 HEMK2 FAM120A RALGAPA1 CR2 MTHFR AP2M1 MCM3AP NAA50 RNF122 PDHX FAF2 PIKFYVE REV3L KIF2C EEF1E1 MED26 MMAB PROM2 PCED1A TUT7 DCTN3 KCNAB1 DUSP5 FKTN RUFY1 TFEC PIGQ TRAPPC12 ADGRD1 PCNX4 THBS2 PPP1R13B POLR2E RPP30 PWP1 PLSCR3 ATP2B3 ACO1 MPND TBC1D10A SPCS2 WDR3 RFWD3 KLF16 NANP ZFPL1 RANGAP1 PCSK7 PDE8B KPNB1 FUS EEF2K TMSB4X ITIH5 CALB2 TM9SF3 MEPCE POGLUT1 VPS33A RAB11FIP5 LRP8 TMEM107 CRABP1 LARP4 HSD17B7 STARD8 OCRL CEP41 NIP7 SSPN BATF2 SMOX KIF11 DGKZ DPP10 AQP4 IFT74 CLP1 HOMER3 PRKG2 HNRNPH3 RFX5 CSTF2 INTS9 RASAL1 KMT5B ZNF75D CALD1 GATM SKIL AKAP11 USP12 DDIT4L ORC3 SLC7A7 UBE2E1 CDKN1A SLC9A9 FAM234B TCP11L2 POLR1C RAB34 NAB1 ATP6V1B2 DTD2 RNF41 PLA2G12A FEZ2 MED14 MXI1 AKT2 SLC22A3 DCAF11 KAT5 CTCFL PLEKHB2 CCDC28A PHF11 ASCC3 CCL22 NXN GK PHF21A PYROXD1 NOS3 LRRC59 AP2B1 VSTM2B FAM117B FAM131C RBSN DTNA ASIC1 ABI3BP ZFAND4 THRB AP1S2 KLHL18 DCBLD1 MAGI3 MARCHF7 MRPS2 DRAXIN MRAS KCNIP2 FAM174B SPN GMFB MYO1B ALG9 TTPAL RNF121 CAPN1 ANO5 SMDT1 CFP FAM131A TRAK1 HPCAL4 RAP1B DGUOK ZNF346 ABHD14B MYT1L DOK7 HNRNPL PTTG1IP CRMP1 TFRC OSM ITGA1 SNX33 ZNF326 KLHL14 SLC30A7 ACTR1B SEC11C CCDC88A SCG3 EFNA4 ING3 RNF19A PRKCB PDE4A SEMA6A WNT9A TRMT10B ASPN PIK3CA MEGF9 AK2 ACAD9 TRIM24 FGF14 TBL1Y C1QC POLD4 DENND3 NAV2 MARCHF2 KCNT1 ASXL1 SCIMP SGSM1 ZNF366 SRSF7 GOLGA5 ROR1 GSPT2 KCNJ3 MUS81 PPP6R2 IMPACT HS2ST1 NDUFA10 MAPKAPK2 PGM2 FGA SLC25A2 NAGPA SLC36A1 XK ABHD17C CHST10 GSPT1 GALNT10 PPP1R16B TMEM53 BEND6 DDOST UGP2 LAMTOR3 DOHH SYVN1 MR1 ICMT ADAM10 VEZF1 TPI1 GATD1 IGF2R ALG13 SEC61A2 SFXN1 EHD2 UBA3 RIC8A CCT8 ID4 TRPA1 SMU1 TUBB1 FLOT1 TLCD3A TXNL4B MAK16 TENT4B FOSL1 OLFM3 RTN3 LIPA FOS FAM163B CCNT1 PRRC2C MYO10 TLN1 ANAPC15 PTER NAA40 CDC25B IFI44 MFN2 ARHGEF12 KL ZNF3 EZH2 EPM2A NIBAN1 PEX19 TMEM86B CBLL1 RCC2 POFUT1 SLC1A5 RGMA RBM27 IDH2 TREX1 NLGN4X GAL3ST1 PPA2 COMMD8 MRE11 DOCK9 DCUN1D4 OTOP2 AKIRIN2 GALE CAMSAP1 UBE2F STC2 ODF4 ZSCAN12 PGK1 ANKRD13C ZNF142 IL13RA1 STX6 ADAT2 STOX2 NCOA3
